Paper: PMC5502434
Source: Rummagene, which extracts columns of genes from supplementary tables. Genes are given as human symbols even where the study used another organism, and not in the table's order.

Column: JEM_20162017_TableS1.xlsx-Sheet1-Table_S1_Mutations_in_CRC-associated_and_mismatch_repair_genes_in_SNV-based_growth_clones
Caption: Table S1 (Excel file)
Genes (26): ABL1, AMER1, APC, ATM, CSDE1, CTNNB1, FBXW7, GLCCI1, GPC6, KRAS, LIG1, MSH2, MSH6, MYO1B, PIK3CA, POLD1, RFC2, RFC4, RPA2, SMAD4, SOX9, TCERG1, TCF7L2, TP53, TTN, XPC
